Source: Rummagene, which extracts columns of genes from supplementary tables. Genes are given as human symbols even where the study used another organism, and not in the table's order.

Genes (19): ACSL5, ALDH3B1, BIRC3, BIRC5, CD19, CD72, CRLS1, CST7, FCMR, LDLR, MS4A1, PASK, PLA2G4B, PLCG1, PRKCZ, SEMA4D, SERPINB2, ST3GAL5, TLR10
Column: v1.xml-Table_V-Symbol

Genes (25): ADGRE1, ADM, ALOX5AP, ALPL, ANXA3, BAZ1A, CEACAM1, CKAP4, FGR, FLOT1, HLA-DPA1, HLA-DPB1, HLA-DQB1, HP, IL1RN, LIMK2, MAPK14, PGD, PGLYRP1, S100A12, SERPINB1, SLC2A3, SPOCK2, UGCG, UPP1
Column: v1.xml-Table_VI-Gene_Symbol

Paper: PMC3437779
